Paper: PMC9908700
Source: Rummagene, which extracts columns of genes from supplementary tables. Genes are given as human symbols even where the study used another organism, and not in the table's order.

Column: 10434_2022_12562_MOESM3_ESM.xlsx-1-Gene
Caption: Supplementary file3 (XLSX 261 KB)
Genes (769): LRP1 IFIT1 CD36 ELANE RAG1 IL11 TLR7 C8A CCR4 S100A7 PSMB10 CD84 VEGFC BCL6 CXCR6 TFRC IL23R BCL2 LCP1 SMAD2 LAMP1 CX3CR1 EPCAM IL33R IL24 IRF4 HLA-DOB CTSL PSMB9 CD55 PYCARD AMMECR1L IL17RB CLEC6A TLR2 CD24 ALAS1 LAMP2 ICAM1 CASP8 CD46 CD68 CD244 TNFAIP3 CFI MEFV LILRB3 CD1B TNFRSF12A EGR1 BIRC5 KLRG1 DHX16 CREBBP PSMB7 POLR2A CREB1 MAGEA12 ISG15 TNFSF14 DUSP6 TNFSF8 CCL26 DDX43 KLRD1 PSEN2 IL18RAP NUBP1 AICDA JAK1 IRF5 IL9 CCL7 IL1RN AKT3 NOD1 IFNA7 SF3A3 CSF1R LILRA5 IFNG IL12B CASP3 TNFRSF13B EOMES IL2RB ITGA2 ZNF346 SPP1 LTK YTHDF2 TMUB2 MNX1 ITGAL CD59 JAK3 IFI16 KIR3DL1 A2M PRG2 TAL1 RELA ICOS CD79A LTF CXCR3 CTSH VEGFA POU2AF1 CXCR1 NOTCH1 SERPINB2 ZC3H14 LILRA4 CD8A C1R MX1 C2 ADORA2A LIF ABL1 TLK2 TRAF6 HLA-B SLC11A1 IL1RAPL2 PNMA1 HAVCR2 CCL13 CD48 PRPF38A ALCAM LYN C8B MRC1 OSM POU2F2 RORA KLRB1 THY1 GATA3 KIR2DL3 CCL15 BLNK FCER1G ICAM4 HLA-E IGF1R TNFSF15 CCL8 EGR2 MICB SYCP1 CXCL12 GZMA ENTPD1 TNFSF11 EDC3 MERTK CCL1 HLA-G ITGA1 PLA2G1B CEACAM6 MAP2K4 MEF2C HLA-DMB CD53 MAP3K7 CD4 PRKCE IL7 HLA-DRA TNF KIT SYK TNFSF18 CAMP BTLA THBD IFIH1 ITGB3 MAGEC1 FPR2 OAS3 CDH5 ZNF143 VCAM1 ICAM2 ITGB4 CD86 FUT5 RORC SSX1 TAPBP IL6 MUC1 IRF2 BAX F2RL1 HMGB1 COL3A1 TXK IL4 LTB PTPRC PMCH KLRC1 IFITM1 PVR REPS1 MBL2 TNFRSF13C SIGLEC1 ADA C1QB FCF1 IL3 TNFRSF17 ATG16L1 CD8B FOS TRAF3 BAGE MTMR14 IL12A TREM2 CD19 SERPING1 NOD2 MAP3K1 BATF CR1 IL1R2 CD7 CHUK ATG7 F13A1 IL26 LAIR2 IFNGR1 LILRB2 TIGIT IFNL1 C3 CD6 CCR5 FOXP3 CD160 IFNAR2 TANK SPANXB1 IDO1 IL2 FN1 C6 HLA-DRB4 APOE BLK IL10RA KIR2DS1 MAP2K2 PRF1 MASP2 ITGAX PIK3CD TXNIP THBS1 BTK CNOT10 APP TLR10 XCR1 LRRN3 NOS2 CMA1 CCL5 CFP IL18R1 NFATC3 TICAM1 TLR5 TNFRSF14 SPA17 SELE BCL10 IL7R CD38 TMEFF2 CD5 CLEC4A STAT1 KLRC2 C3AR1 CDK1 IL17RA TNFSF10 SYT17 IGLL1 TGFB1 POLR1G CXCL1 PIN1 GAGE1 CCL20 TNFSF13B SPINK5 CFD STAT4 CASP1 ITK TNFRSF1A PDGFRB ATF1 IL13RA2 CD63 CCL11 PRAME CD1D SPACA3 CSF3R IL17A HAMP NUP107 CD209 TPTE CSF3 FCER1A CDKN1A TNFSF13 TLR6 IL21R C1S SH2D1A SH2B2 IRF7 USP39 IFITM2 MAGEB2 TNFSF12 LAG3 IL4R IL32 CLEC7A TARP IL18 C4BPA USP9Y MCAM HSD11B1 TNFRSF1B CD247 NCR1 HLA-A TLR1 IRGM IL1R1 CCL3 IL11RA CLEC4C TBP SLAMF7 IRF1 LGALS3 RUNX1 CD163 IKBKG TUBB SEMG1 PTGDR2 BST1 PLAUR EP300 IFNA17 CCL14 CXCL11 ELK1 TNFRSF9 LILRB1 CEACAM8 CDH1 NLRP3 PSMB8 SDHA FEZ1 CD47 NEFL ILF3 TNFRSF10C NFATC2 NFATC1 CD58 CTAG1B CNOT4 FCGR1A FOXJ1 KLRF1 CMKLR1 IL6R GPATCH3 F12 G6PD PAX5 SIGIRR FYN CXCL8 ATF2 MFGE8 C1QA CCR1 DPP4 PRKCD CEACAM1 CD96 DNAJC14 BST2 KIR3DL2 IL1A IL22RA2 CYBB HLA-DMA CT45A1 C7 TNFRSF4 SBNO2 ANXA1 FLT3 TCF7 MAPKAPK2 CCL2 IFNAR1 IL13 GZMK CD83 TP53 HLA-DPB1 IL5 JAM3 PTGS2 MS4A2 ITGA6 CASP10 CCL21 IL5RA HCK IKBKE LY86 KIR3DL3 NFATC4 CARD11 NFKB2 TTK MAPK3 CCL17 LTA PECAM1 IFNA1 EWSR1 CXCR4 SELL CSF2 CRP SOCS1 ZKSCAN5 CD9 CD79B IL16 CD276 MR1 IL25 AGK IL17F CYFIP2 IL10 CEBPB LTBR MRPS5 IL3RA STAT6 HLA-DRB3 CD37 MICA CR2 LBP IL1B S100A8 CCRL2 CXCR2 TNFRSF11A RUNX3 IL21 RRAD CTLA4 IRAK1 HLA-DQA1 BCL2L1 S100A12 MSR1 CCL23 CHIT1 SLAMF1 IL34 PSMD7 IFNA2 MPPED1 TFE3 TLR8 CCR9 IKBKB PPARG TNFRSF11B ABCB1 PLA2G6 MIF IFNL2 CCL22 ICOSLG BID IRAK4 HLA-C KIR3DS1 ENG CD180 ITGB1 JAML ZNF205 IFNB1 SPO11 CCND3 CCL24 HLA-DQB1 CD99 ISG20 CSF2RB STAT2 NOL7 CD1E IL17B LY96 LAMP3 FCGR3A CC2D1B CD3E CX3CL1 C8G CCR7 XCL2 PBK LY9 CFB LILRA1 ECSIT IL1RAP FAS TLR9 RPS6 DMBT1 ATG5 MAVS CCL25 MAGEA1 CLU CD33 ITGA2B CD40LG CXCL10 CXCL13 INPP5D CXCL14 DEFB1 GPI SAP130 MARCO SH2D1B CD3D MAF FCER2 MAP4K2 DDX50 CCR6 MAPK11 ATG10 CCL16 ARG2 CCR3 NCF4 COG7 TNFRSF8 TREM1 STAT3 ITGAM CYLD HLA-DPA1 RIPK2 CCL4 TLR4 ERCC3 CARD9 CCR2 CD74 PDGFC ETS1 CD1C CTSG GNLY IRF8 HDAC3 ITGA4 CD27 NRP1 MAGEA3 MAPK1 UBC IFI35 ITCH IRAK2 ITGAE SMPD3 CCL27 PPBP LCN2 STAT5B PIK3CG CD1A FLT3LG MST1R CD2 HRAS CCL28 GTF3C1 KIR2DL1 PDCD1LG2 CXCL9 EBI3 IL23A TPSAB1 ICAM3 CD40 SMAD3 ROPN1 TGFB2 S100B IFNA8 IL6ST HPRT1 IRF3 SAA1 ATM CTSS CD164 TAP1 CD28 IL27 CD34 IFI27 CD200 TFEB ABCF1 TAP2 PLAU CD207 NCAM1 IL15 MAP3K5 PRM1 CD3G GZMH FUT7 TICAM2 CCL18 CSF1 MAP2K1 LCK NT5E PSEN1 CXCL5 CD274 GZMM CXCL16 ATG12 AXL IL12RB1 JAK2 PPIA MAPK8 TBK1 TRIM39 IL36R IGF2R FADD TIRAP SELPLG TNFSF4 NLRC5 ANP32B MAGEA4 C1QBP MME FCGR2B TAB1 CTAGE1 CD44 BMI1 CXCR5 CD14 NFKB1 SLAMF6 ITGB2 CCL19 TOLLIP ARG1 EIF2B4 IL22RA1 AIRE CLEC5A DUSP4 REL C4B MAGEC2 IFIT2 CTCFL IL15RA TNFRSF18 MYD88 RIGI CXCL2 TBX21 TRAF2 CREB5 MS4A1 IL22 ULBP2 PASD1 CD22 SPN GUSB AMBP CKLF IL2RG ZAP70 CD70 C9 KLRK1 IL2RA C5 IL13RA1 COLEC12 CXCL6 IL19 PDCD1 IL12RB2 FCGR2A TNFRSF10B CXCL3 TLR3 ST6GAL1 MAPK14 TYK2 GZMB CTSW RELB CCL3L1 DOCK9 MASP1 CD81 CD80 SSX4 ITGA5 NFKBIA

Column: 10434_2022_12562_MOESM3_ESM.xlsx-3-gene; 10434_2022_12562_MOESM3_ESM.xlsx-4-gene; 10434_2022_12562_MOESM3_ESM.xlsx-11-gene
Caption: Supplementary file3 (XLSX 261 KB)
Genes (725): MICB CD180 HAMP IL11RA SPN CD83 MST1R CD160 LRP1 NOS2 IL15RA STAT4 IL6 GZMH REPS1 CD1C SPACA3 IFIT1 GZMM CD40LG IL6R C4BPA HMGB1 C1R PLAUR TCF7 C8G YTHDF2 HLA-E IFI35 LAMP2 IL12A CAMP PDCD1LG2 APP MCAM FN1 MAP2K4 PTGS2 TNFRSF14 PIN1 C1S AKT3 IFNA7 KIR3DL2 LIF MBL2 F12 IL23A SERPINB2 GTF3C1 CTSS SYK CDH5 PSEN2 FCGR2B TIGIT THBD CASP10 C8A PIK3CD PVR RIGI CD74 IFI16 TAL1 CD22 HLA-DPB1 TNFRSF13C IL24 BATF S100B IFI27 IL9 AICDA IL3RA SPO11 IRF2 TLR2 CARD11 IFNL1 IL12RB2 IL18RAP IL21 FCGR3A PSEN1 IFITM1 BID IKBKB NOD2 MAVS CFP CTSG IRGM CD55 CX3CL1 LY96 KIR3DL1 MICA RORA CCL17 CD200 MME NFATC3 ROPN1 THY1 CCR6 LILRB2 SELE CD7 NFATC4 IL12B TNFRSF17 PRAME ST6GAL1 SSX4 ULBP2 ICOSLG COL3A1 BTLA FCGR2A C3AR1 IL25 MAGEC1 TLR8 IL5RA MEF2C CD99 CLEC4C MAGEA12 TNFRSF13B TLR10 LILRB3 MARCO CCL11 VCAM1 NFKB2 CRP CSF3R BTK CD33 CCL13 IL18 IL1B POU2AF1 COLEC12 SERPING1 ITGA1 CXCL3 CCL4 CD36 CD5 ETS1 PMCH REL KLRC2 JAK2 CD1E MAF IL32 IFNA1 KLRF1 ENG CSF1R ITGB2 KLRK1 IFNA2 C2 MEFV TPSAB1 PPARG CD79B CCR2 TGFB1 TNFRSF9 CHUK CCL28 CCL16 FCGR1A IFNGR1 PSMB7 LRRN3 MX1 ATF1 TNFRSF4 IL2RA ILF3 RRAD SIGLEC1 PRM1 IGF2R C1QB PRG2 CD3D CD244 DDX43 CREBBP C9 IFNB1 BCL2L1 MAPKAPK2 TRAF6 TNFSF13 FUT7 TNFRSF11B IL1R1 IL4R C6 CD58 C1QA SAA1 STAT3 CD1A MIF CASP8 CLEC5A NCAM1 ATF2 MPPED1 SYT17 NFKB1 LCP1 SMPD3 DUSP4 IL1RAPL2 IFITM2 TNFAIP3 TPTE SPA17 TLR4 IL19 TNFSF10 MASP1 ARG1 GATA3 CSF2RB PRKCE FEZ1 ICAM2 ABL1 CLEC7A SIGIRR MAP4K2 SPP1 CCR1 IRF1 DPP4 CXCR2 IL17A CD80 INPP5D LTK CD47 RUNX3 CT45A1 CD6 CCL3 ALCAM NCF4 BST1 ITGAL MAP3K7 IRAK1 MS4A2 BLNK CCL15 TYK2 TMEFF2 TICAM1 CD9 RELA CD96 IL3 PSMB8 TANK CYLD ISG20 IL22 CTCFL IL17F LY9 NFKBIA PPBP IFIT2 IRF8 TFEB SMAD3 CCL14 SLAMF1 CD163 SSX1 TBK1 CMKLR1 HLA-DMA CD40 ITGA6 NOTCH1 AIRE ITGAM CD81 TLR3 F2RL1 CDH1 MAP3K5 C4B RIPK2 CSF2 TAPBP MAPK11 MAP2K1 ITGB3 TNFRSF1A PRF1 MAPK8 CD164 CMA1 CTSL LILRA4 ITK SH2D1A CX3CR1 LILRB1 CD24 IL26 GZMB IRF3 CLEC4A HCK IL27 USP9Y S100A8 CCR4 CD8B VEGFC TXK TXNIP BCL10 ITGA5 CD46 BIRC5 MRC1 C1QBP CCL18 TNFRSF10C CXCL9 CTAG1B MAP2K2 TAB1 TRAF2 NUP107 ECSIT IKBKE CD44 IL22RA1 CXCL16 IL33R CCL5 TLR5 HLA-DMB CXCR6 ISG15 CD79A CCR7 MFGE8 CHIT1 EGR1 CCL8 IRF4 CD274 IL7 ANXA1 FLT3 IL2RG IL15 IL34 TNFRSF8 LAG3 PLA2G6 CXCR3 CFI IL13RA1 TLR6 FAS ARG2 CD3E TNFSF15 ITCH TREM2 RPS6 CCL26 ATG12 LBP CD207 FADD MAGEA3 KLRB1 CXCL10 FPR2 NRP1 ZAP70 ICAM1 EBI3 BST2 IFNG FLT3LG ITGA2B NFATC2 ABCB1 A2M CTSW JAML ICAM3 HLA-C ENTPD1 FYN HAVCR2 CD53 CFD CD59 MAPK14 TFRC HLA-B HLA-DOB IL10RA LGALS3 IL21R CYFIP2 SEMG1 TP53 IFNA8 ITGB4 CLEC6A PLA2G1B CD14 BCL2 MAPK3 CASP1 IL2 BAGE EP300 LAMP3 JAK3 UBC CDKN1A TNFSF11 EPCAM LTF CXCL14 LILRA1 CEACAM6 CTAGE1 BLK TFE3 ELANE BAX APOE NEFL IL22RA2 IL13 PRKCD CXCL5 LAIR2 TIRAP CCL21 CXCL2 DUSP6 IL6ST MSR1 CDK1 KIT MAGEA1 IL10 IL23R ICOS IGLL1 IL16 MAGEC2 LTB CEACAM1 CD37 CD1B TNFRSF12A FUT5 PAX5 CD86 TBX21 LILRA5 HLA-DQA1 TRAF3 HLA-DRB4 CYBB ITGAE AMBP CCRL2 IFNA17 PTPRC FOS JAK1 LTA CD68 CD2 CCL1 TNFSF12 GZMK CCL23 SOCS1 GNLY CXCR1 IL18R1 FOXP3 SELL ATG7 CCL24 GAGE1 CKLF TNFRSF18 TLR7 CCL3L1 S100A12 CTSH SH2B2 VEGFA IL2RB SBNO2 CD28 CTLA4 TNFRSF11A IL11 IFNAR1 ITGAX GPI HLA-DQB1 CCR3 NCR1 BCL6 CREB5 CEACAM8 ITGB1 KLRD1 HSD11B1 CCL20 PLAU OSM CD48 SPINK5 PECAM1 CFB SYCP1 IL1RAP CCL19 HLA-DRB3 DOCK9 FCER2 CXCL12 POLR1G TNFSF13B CCR9 MAGEB2 PDGFRB TNFSF18 PDGFC ANP32B ZNF205 LY86 MERTK ATG5 TNFRSF1B MAGEA4 ATM PBK LAMP1 MYD88 ELK1 STAT1 CXCL11 S100A7 JAM3 MS4A1 IFNL2 IL12RB1 TNFSF4 CD84 TNF NOD1 CCR5 CLU CD27 HRAS SLAMF6 ATG10 GZMA TICAM2 PASD1 IL13RA2 ADORA2A DEFB1 C3 TOLLIP CD19 PYCARD TTK PDCD1 CD8A C5 EGR2 SELPLG CD276 IRF5 NT5E CD63 EWSR1 CREB1 CSF1 IL17RB IL17B RELB LYN LCN2 CEBPB KIR3DL3 CR2 KLRC1 CXCR4 BMI1 THBS1 PSMB9 CCL27 CXCL8 TGFB2 XCR1 XCL2 SPANXB1 PSMB10 HLA-DRA ITGA2 CD4 HLA-A IL1RN STAT5B SMAD2 IKBKG IDO1 CCL2 CCND3 LCK MR1 OAS3 IL17RA STAT2 PIK3CG IL4 C7 MAPK1 KLRG1 MNX1 CARD9 CXCR5 EOMES CD34 IL5 F13A1 TLR9 TNFRSF10B SH2D1B IRAK2 MAP3K1 IFNAR2 TLR1 SLAMF7 SLC11A1 CCL22 LTBR CD38 AXL RAG1 C8B TARP PTGDR2 FCER1A CASP3 HLA-DPA1 IL36R IL1R2 MUC1 FCER1G ITGA4 ATG16L1 IRAK4 IRF7 NFATC1 TREM1 ICAM4 CD247 TAP1 CD70 TNFSF8 TNFSF14 PSMD7 CXCL1 CSF3 FOXJ1 NLRC5 POU2F2 CCL7 CD3G RUNX1 IGF1R IL7R RORC CXCL6 CD1D PNMA1 ADA NLRP3 CCL25 IFIH1 MASP2 CD209 STAT6 IL1A HLA-G TAP2 CR1 CXCL13 DMBT1

Column: 10434_2022_12562_MOESM3_ESM.xlsx-12-gene
Caption: Supplementary file3 (XLSX 261 KB)
Genes (511): ENTPD1 IL2RB HLA-DOB DUSP4 MX1 TNFRSF13C CD38 MNX1 IFIT1 CD53 FCGR1A CXCL9 CRP CTCFL YTHDF2 IRAK1 IL23A TTK S100B IFIH1 TLR6 FUT7 IL32 IL18 CCL13 MICB LY86 SELPLG SBNO2 CXCR5 CXCR6 AIRE CCR4 BLK STAT1 SIGIRR PDGFRB C2 IFNG TRAF6 FOS IL17RA C8A ATG16L1 IL6 S100A8 CCR6 SPO11 MAGEA4 CT45A1 LCN2 C6 FOXP3 CCL20 HLA-DPB1 IFI16 IL2RA ELK1 CD1E CHUK CXCL1 IL23R TLR5 ISG20 MAGEA12 RAG1 MME TLR4 GPI LTK INPP5D IL36R TICAM2 CXCR2 PRKCE AXL TNFRSF11B CXCL8 NFATC1 IL27 LILRA4 TNFRSF17 PRM1 TLR1 CCL23 IL18RAP SPP1 SPA17 CTAGE1 IL15 MAP3K7 TNFSF11 VEGFA TLR10 CDK1 PSMB7 IL2 TRAF2 NCR1 PDCD1 IL1RN CEACAM6 ITGA2 CXCL6 CD3E LY9 CD209 CFI TNFSF4 TBK1 MAP2K1 IL1B CCL1 COL3A1 CD1C TNFRSF10C LILRA5 ROPN1 CSF2 ITGAE IL22 IFITM1 IL1RAP JAK1 TNFSF18 GATA3 RRAD CSF2RB C8B MAGEB2 ULBP2 IL7R ITGAM IL12A CD7 HRAS IL24 TNFRSF9 PDGFC SLAMF6 VCAM1 NFATC3 CASP1 CXCR4 KLRC1 LTB CSF3 RIPK2 IL1R1 THBD PAX5 RIGI CLEC6A MARCO IFNA17 C4BPA CXCL10 IL18R1 CD180 PTGS2 CCL8 ATG5 BATF IL26 DPP4 TBX21 NFATC2 CCRL2 MAPKAPK2 CSF3R IL22RA1 STAT2 APOE ATM CMKLR1 PSMB10 ZAP70 HAVCR2 CD4 SMAD3 CCL2 MYD88 HLA-DRA CDH5 IFNA1 C3 LILRA1 IKBKG ADORA2A CD36 ICAM3 NOD2 IL3RA SLAMF1 TNFSF10 SMAD2 TLR8 PIK3CG ICAM1 OSM DEFB1 CTSW ABCB1 IL13 POU2AF1 CD247 IL6ST SPACA3 XCR1 IFITM2 TICAM1 NOD1 KIR3DL1 IL25 TLR7 TP53 KIR3DL2 TNFSF13B TGFB2 IL15RA CCR7 TIGIT IKBKE RUNX3 CXCL3 GZMB CCL19 TNFRSF10B TNFSF15 RELB OAS3 TREM1 TLR2 CCR3 IL1R2 SSX4 IL10 EGR1 BID ARG1 LIF BCL10 TNFAIP3 THY1 ATG7 CCL16 MASP2 FCER1A TARP IFNL2 CXCR3 FADD BIRC5 IRF7 CCR1 TNFRSF18 MAGEA1 CXCL5 FAS CFP CD44 PPARG LILRB2 HLA-DPA1 ELANE CD28 HSD11B1 S100A12 TREM2 TAP2 IL21R ITGA2B S100A7 FCGR2A CD70 KIR3DL3 VEGFC PRG2 CEACAM8 CCL22 MAGEC2 MAPK1 IRF4 IL3 CD163 CLEC4A LAIR2 IL5 NFKB2 CTAG1B PRAME F2RL1 TNFRSF12A IL1A CCL3L1 PLAU CD68 MAPK11 CCL17 CTSL IL22RA2 SH2D1B F12 CREBBP IL17RB CR1 IL7 ITCH SPINK5 TGFB1 CLU ICOSLG CTSS EGR2 CR2 IL9 CREB1 ETS1 BMI1 CLEC7A STAT5B IFNA2 BTLA TCF7 DDX43 IFNB1 CD80 CD48 IRAK2 IFIT2 CXCL13 ITGB4 PLAUR CASP10 PSMB9 TNFRSF13B GTF3C1 ST6GAL1 IL12B LCP1 CCL4 IL13RA2 TNFRSF8 CXCR1 TNFRSF4 IRF8 SERPINB2 CD1B CD274 PPBP ADA LBP IFNGR1 EP300 BTK EPCAM IL4 IL19 IL11 MAGEA3 CD27 PIK3CD CTLA4 CCL24 CD79B DMBT1 MS4A1 TNFSF8 LTA FCGR3A BAGE GNLY PYCARD IGLL1 TLR9 MR1 KLRF1 C1QBP SH2B2 CCL25 TNF CXCL2 THBS1 CEBPB IFNA8 TFRC CCL7 TNFRSF1B CSF1 ITK CLEC5A CLEC4C CD83 SOCS1 FOXJ1 CD84 IL33R CD19 PASD1 CFB LILRB1 NLRP3 CCL18 PBK TXK BLNK C8G SYCP1 IL17F MBL2 IL12RB1 CCL26 IFNA7 CCL27 CCR2 SSX1 PSMD7 ICOS LAMP3 HMGB1 ICAM4 EBI3 ITGA4 BCL2L1 IDO1 IL21 IL10RA BST1 IL1RAPL2 CD22 DUSP6 C9 SLAMF7 CARD9 CAMP FPR2 CD40 FUT5 NUP107 CD1A HLA-DQA1 CCL3 HAMP CREB5 ISG15 CD244 PMCH GAGE1 ITGA6 STAT4 HLA-DMB ATG12 PRF1 LCK SLC11A1 ICAM2 MEFV BST2 CD200 CD86 CD207 TRAF3 CD276 MAGEC1 NEFL POLR1G CD40LG LILRB3 CD3D CEACAM1 ITGAX TAP1 REL CCR9 IRF5 CTSG KLRC2 CCL15 ITGB2 CXCL11 IRGM HCK MAP2K4 TPTE TANK C3AR1 SELL MSR1 SEMG1 IFNAR2 CD58 CD37 CASP8 IL2RG IL12RB2 SELE TNFSF14 ARG2 SPANXB1 CD1D NLRC5 PSEN1 IL6R NFKB1 TAL1 CASP3 IL5RA AICDA FLT3 NCF4 SAA1
